Paper: PMC12823698
Source: Rummagene, which extracts columns of genes from supplementary tables. Genes are given as human symbols even where the study used another organism, and not in the table's order.

Column: 41392_2025_2498_MOESM1_ESM.docx-0-Table_S1_Overview_of_the_T_subset_panel_dedicated_to_a_specific_cell_type_which_is_indicated_by_individual_colors
Genes (7): CCR7, CD38, CD4, CD8A, CXCR3, GZMB, IL7R
